Paper: PMC10945694
Gene lists read by software from the paper's tables and supplementary files (Rummagene). Names were converted to human gene symbols, whatever the organism studied; row order is not kept.

Column: elife-89316-supp4.xlsx-Sheet1-Supplementary_File_4_The_SRSF1_interacting_proteins_were_displayed_through_IP-MS
Genes (20): AQR, CWC22, CYTH1, DDX23, DOCK7, GEMIN5, GYS1, HADHB, L3MBTL4, MED12, NRK, PCDHGA7, PPIG, PTPRF, RPL5, SAP18, SF3A2, SRRM2, SRSF1, TBX1

Column: elife-89316-supp4.xlsx-Sheet1-Unnamed_3
Genes (18): ACIN1, ARF5, CDC42, COL12A1, DAZAP1, GIGYF2, IDH2, PAXBP1, PDLIM4, RBM15, SF3B6, SNRPA1, SNRPE, SPATS2L, SRSF10, USP39, XAB2, ZC3H13

Column: elife-89316-supp4.xlsx-Sheet1-Unnamed_6
Genes (20): CCAR1, CDC40, COX6C, CRIP2, DDX20, DDX50, DHX38, GEMIN2, GEMIN4, GOLGA5, KIF2B, LRRC45, MME, PRPF3, PRPF4, SART1, SLC25A1, TFIP11, TWF1, WDR7
